Paper: PMC7140715
Gene lists read by software from the paper's tables and supplementary files (Rummagene). Names were converted to human gene symbols, whatever the organism studied; row order is not kept.

Column: cells-09-00662.nxml--Gene_Name
Genes (8): CPEB1, CPEB4, DAZL, LSM14B, PATL2, YBX2, ZAR1L, ZFP36L2
